Paper: PMC9838216
Gene lists read by software from the paper's tables and supplementary files (Rummagene). Names were converted to human gene symbols, whatever the organism studied; row order is not kept.

Column: LSA-2022-01673_TableS3.xlsx-Sheet1-Gene
Genes (35): ABCA4 ABCC6 ABCG8 AGXT BAP1 CFTR CLCN1 COL7A1 COQ8B DNAH5 DUOXA2 EPCAM FCN3 GCH1 HFE HMBS HNF1B IMPG1 ITGB4 LMNA MEFV MFAP5 MYO1H POLD1 POLE PRKAR1A SDHA SERPINA1 SLC34A1 SLC3A1 SLC5A2 SLC7A9 TBC1D8B THBD VWF

Column: LSA-2022-01673_TableS1.xlsx-Sheet1-Gene
Genes (32): ABCA4 ABCG8 ACTC1 AGXT APOB BRCA1 CFTR COL7A1 COQ8B DNAH5 DUOXA2 FBN1 IMPG1 ITGB4 KCNQ1 LDLR MEFV MFAP5 MSH6 MUTYH MYBPC3 MYO1H PALB2 PCSK9 RYR1 SLC34A1 SLC5A2 SLC7A9 THBD TMEM43 TTN VWF

Column: LSA-2022-01673_TableS2.xlsx-Sheet1-Gene
Genes (16): ABCA4 ATP7B BTD CFTR CLCN1 COL7A1 DSP FBN1 GAA LDLR RB1 RYR1 SDHB STK11 TSC1 TTN
